Source: Rummagene, which extracts columns of genes from supplementary tables. Genes are given as human symbols even where the study used another organism, and not in the table's order.

Genes (16): CBL, CBLC, DEK, IGF2BP2, NTN1, PLXNB2, PSMB7, RAPGEF5, RMND5B, SLC7A6, SMG7, SNRNP70, SPATS2, SRSF7, TRIM23, WDR59
Column: Supplemental_Table_S4.xlsx-Feuille_1-Unnamed_2

Genes (14): AARS1, AGMO, BPTF, DARS1, DENND6B, DHX57, ELMO3, GNG4, KMT2A, NHP2, SCAI, TESPA1, TRA2B, ZIK1
Column: Supplemental_Table_S4.xlsx-Feuille_1-Unnamed_3

Genes (59): AAAS, ADSS1, AGO2, AHCY, ALDH3A2, ATP1B3, CAAP1, CCAR2, CHPF, CLASRP, CTDSP1, DCAF12, DHX36, DIAPH1, EFCAB7, ERC1, FAF2, FAHD2B, FAM221A, GEMIN5, GNAS, HIVEP1, IMMP1L, KAT6A, KDM6A, KHDRBS1, KRT7, LASP1, METAP2, MGAT4A, MPDU1, NIBAN2, NIF3L1, NR1D2, PCIF1, PCOLCE, PICALM, PLRG1, PRMT5, RAB10, RNASE4, SENP5, SERTAD3, SF3A2, SLC44A1, ST3GAL4, STX17, TM4SF1, TNFRSF25, TP53, U2SURP, UBE2E1, WDR43, WFDC2, YIF1B, YIPF2, YWHAH, ZBTB24, ZNF385A
Column: Supplemental_Table_S5.xlsx-Feuille_1-Unnamed_7

Genes (24): ABL1, AURKB, BCOR, CASP8, CBL, CD79B, ERBB2, ERBB4, ESR1, FANCA, JAK2, KIT, KLHL6, MAP3K1, MERTK, MYCN, NF2, NTRK1, PALB2, SMO, TP53, TSC2, VEGFA, ZNF217
Column: Supplemental_Table_S3.xlsx-Feuille_1-Unnamed_1

Paper: PMC12047253
